Source: Rummagene, which extracts columns of genes from supplementary tables. Genes are given as human symbols even where the study used another organism, and not in the table's order.

Genes (281): ABCE1, ABCF1, ABL1, ACLY, ACP3, ACSM3, ACVRL1, ADK, AGR2, AHNAK, AHR, AIF1L, ALDH3A2, ALPP, AMD1, APP, ASNS, ASPM, BAMBI, BARD1, BCL2L1, BCL6, BDH1, BECN1, BHLHE40, BIRC5, BMP1, BUB1, BUB1B, CALML4, CAMK2N1, CARS1, CASP3, CASP4, CAVIN2, CCNA2, CCNB1, CCNB2, CCND1, CCNE1, CD68, CDC20, CDC25A, CDC25C, CDC42EP4, CDKN1B, CDKN2A, CDKN2B, CDKN2C, CDKN3, CDT1, CEACAM1, CEBPA, CEBPB, CEMIP, CENPA, CENPE, CENPF, CKS1B, CLEC2D, CNIH1, CNN2, COL16A1, COL4A1, COL4A6, CTNND1, CTSH, CTSK, CYB561, CYC1, DDB2, DDIT4, DDX21, DKC1, DNAJB6, DNMT1, DSC2, DUSP1, ECM1, EEF1A1, EGLN1, EGR1, ELF3, ELF4, F2R, FAM107A, FCAR, FERMT2, FLNB, FOXC1, FSCN1, FTL, GADD45A, GAL, GBP2, GCNT1, GDPD5, GJA1, GLRX2, GMPR, GNAI2, GNS, GSDME, HAS3, HCST, HES1, HEXB, HEY1, HIF1A, HLTF, HMGN2, HMOX1, HNRNPC, HNRNPDL, HSD17B10, HSPA5, HSPB1, IARS1, ID1, ID2, ID3, IER2, IFRD1, IGFBP2, IGFBP3, IGFBP6, IL10, IL17RB, IMPDH1, IRF1, ITGA2, ITGA5, ITGB5, ITPK1, ITPR1, JADE2, JAG2, JUP, KCNG1, KLF9, KRT10, KRT18, KRT19, LAMB3, LDHA, LEP, LITAF, LTBP3, MAN2B2, MAOA, MAP2K1, MAPK1, MAPK6, MAPK8IP3, MAPKAPK2, MBOAT2, MCM2, MGP, MMP1, MMP10, MPHOSPH9, MSH6, MSMB, MSMO1, MSN, MTHFD2, MYB, MYC, MYH9, MYO10, NAB2, NAMPT, NCAPD2, NCAPG, NDC80, NEK2, NET1, NFATC1, NFIB, NFKBIA, NOP58, NOS3, NOTCH1, NUPR1, OGA, PARP3, PECAM1, PGK1, PGRMC1, PGRMC2, PHGDH, PHLDA2, PI4K2B, PIK3CD, PLA1A, PLAT, PLCB1, PLK2, PMEPA1, POLE2, PPARG, PPP1R13B, PRC1, PRDX4, PRIM1, PRL, PRPS1, PSME4, PSPH, PTGER4, PXN, RAB31, RAC1, RACGAP1, RAD51AP1, RAD51C, RASA1, RBFOX2, RDH11, RERE, RFC4, RFC5, RHOU, RLN1, ROBO3, RORC, S100A11, SAR1B, SCARB1, SCD, SCG5, SDC1, SELENBP1, SEMA3A, SEMA4A, SERPINA3, SERTAD1, SGK1, SGSH, SHMT1, SLC20A1, SLC23A2, SLC25A14, SLC2A1, SLC39A14, SLC67A1, SLC7A1, SMOC2, SOX4, SOX9, SPARCL1, SPC25, SPHK1, SPRY1, SRI, SRM, SRSF3, SSTR2, STC2, TACC2, TFRC, THBS1, TMEM17, TNFRSF14, TOP2A, TSC22D3, TTLL3, TUBA3D, TUBB2A, TXNIP, UBE2J1, VASP, VAT1, VCX, VEGFA, VIM, VIPR1, VWF, XBP1, ZFP36, ZWINT
Column: oncotarget-08-25115-s003.xlsx-S2_TGF-β_n_284-Table_S4_Genes_predicted_to_be_regulated_by_TGF-β_according_to_IPA
Caption: as an upstream regulator of 284 genes that were directly associated with TGFB1 regulation (**Supplementary Table 4**)

Paper: PMC5421914
